Paper: PMC8807392 (part 1 of 2)
Gene lists read by software from the paper's tables and supplementary files (Rummagene). Names were converted to human gene symbols, whatever the organism studied; row order is not kept.

Column: 41375_2021_1393_MOESM2_ESM.xlsx-Polysomal_RNAseq_2weeks-prot_Coding_list
Caption: Supplementary data
Genes (747): ABCD1, ABHD14A, ACAD8, ACAP1, ACER2, ACOT2, ACOT7, ACSF2, ACVRL1, ADAMTS7, ADCY3, ADGRA3, ADGRG5, AGRN, AIG1, AKR1B1, ALDOA, ALG10, ALG3, ALOX5AP, ALX4, ANAPC15, ANPEP, ANXA1, ANXA5, AP2A1, APH1B, APOBEC3A, APOC1, APOO, ARHGAP1, ARHGAP33, ARL6, ARMCX6, ARSF, ARTN, ASB12, ASGR1, ATF7, ATG2A, ATG4D, ATP5F1C, ATP5MK, ATP6V0C, ATP6V0E1, ATP6V1H, ATRAID, ATXN1L, AVPI1, B2M, B3GNT7, BANF1, BBLN, BCAS2, BCL2L11, BCL3, BCS1L, BEX1, BICRA, BIK, BIN2, BLVRA, BRF2, BRI3, BRI3BP, BSG, BST1, BTF3, C11orf21, C11orf98, C12orf57, C15orf62, C19orf38, C19orf53, C1orf162, C1orf54, C8orf82, CA11, CACNA2D3, CADM4, CALCOCO1, CANT1, CAPN15, CAPN2, CARD19, CBX2, CBX4, CCDC157, CCDC182, CCDC71L, CCDC81, CCDC97, CCL23, CCNA1, CCNB1, CCNG1, CCNG2, CCR6, CD101, CD300C, CD37, CD40, CD48, CD59, CD74, CD81, CDA, CDC42EP2, CDC42EP4, CDCA4, CDK2AP1, CDKN3, CEBPA, CELA1, CELSR2, CENPA, CFAP68, CHAC2, CHCHD1, CHGB, CHI3L1, CHN1, CHST14, CHST2, CLEC12A, CLIP3, CLN3, CLP1, CLPTM1, CMC1, COL8A2, COLGALT2, COPG1, COPS8, COPZ1, COQ5, COX10, COX5A, COX6A1, COX6B1, COX7A2, COX7C, COX8A, COXFA4, CPNE2, CPNE9, CPQ, CRAT, CRTC2, CSF1R, CST3, CST7, CSTB, CSTF1, CTDSP2, CTNNA1, CTSA, CTSH, CYB5R3, CYBC1, CYBRD1, CYP2S1, CZIB, DAD1, DAG1, DCANP1, DCK, DCTN3, DDA1, DENND1C, DERA, DHCR7, DHX35, DLGAP3, DLX2, DMAC2, DNAJB9, DOCK2, DPAGT1, DPY30, DTX4, DUSP12, DUSP7, DVL2, DYNLRB1, DYRK1B, E2F4, EDA2R, EEF1A2, EEF1E1, EFNA3, EIF1B, EIF2B2, EIF3F, EIF3L, EIF6, ELF4, ELOVL1, ELOVL5, ELP1, EMC10, EMC4, EMC7, ENO1, ENO2, EPHA1, EPHB6, EPS8L2, EPX, ERG28, ESPL1, ESYT1, ETHE1, ETS2, ETV4, EVI5L, EXOSC1, EXT2, F8A1, FABP5, FAM111B, FAM53C, FAM86B1, FBP1, FBRS, FBXL6, FBXO4, FCER1G, FCER2, FLYWCH1, FRMD8, FTH1, FTL, FXYD1, FZD1, G6PC3, G6PD, GALC, GALE, GALNT14, GAPDH, GAPDHS, GAS2L1, GDI2, GEMIN7, GFM2, GGA3, GLB1, GLB1L2, GMPPB, GNG5, GPR137B, GPR183, GPR68, GPR84, GPRIN1, GPX7, GRN, GSTK1, GSTM4, GTPBP2, HAX1, HDAC11, HDAC6, HECTD4, HHEX, HIGD2A, HMGCR, HMX2, HNRNPA0, HRH4, HS3ST1, HSD17B10, HSD17B4, HSPB6, ID3, IDH3B, IDS, IER5, IFI30, IFITM2, IFRD2, IGLL1, IL10RA, IL17D, IL18, IL2RG, IL31RA, IL32, ILK, IMPA2, INAVA, INF2, INHBE, INPP5J, INTS15, INTS4, IPPK, IRF5, ISL2, ITGB7, ITM2B, ITPR3, JUP, KCNH4, KCNK7, KGD4, KLF4, KLHDC2, KLHL21, KLHL22, KLHL26, KYNU, L3HYPDH, LAMP5, LAMTOR1, LAT, LDHA, LDHD, LGALS1, LGALS4, LMBRD1, LMF2, LMNB2, LPL, LRFN1, LRFN3, LRP3, LRRIQ3, LSP1, LY9, LYZ, LZTFL1, MAGED2, MAML1, MAP2K1, MAPK3, MAPKAPK3, MAST3, MAT2A, MBLAC1, MBNL2, MBNL3, MBOAT7, MCCC2, MCM5, MED12, MEIOB, METTL22, METTL23, MFAP1, MGAT4B, MICAL2, MID1IP1, MIEN1, MISP3, MMD, MOK, MORF4L1, MOSPD3, MOV10, MPV17, MPV17L2, MPZL1, MRPL34, MRPL36, MRPL48, MRPL53, MRPL9, MRPS23, MS4A3, MS4A6A, MSANTD3, MT1F, MT2A, MX2, MYC, MYCL, MYL12A, MYL9, MYPOP, NAGPA, NAGS, NANOS1, NBDY, NBEAL1, NCAPD2, NCDN, NDN, NDUFA12, NDUFA7, NDUFA8, NEIL3, NEK7, NES, NHEJ1, NHERF1, NHLRC4, NKG7, NME4, NMRK1, NOA1, NOB1, NONO, NOP10, NPC1L1, NR1H2, NRARP, NRROS, NT5DC2, NUP153, OAZ3, ORAI3, ORC3, OST4, OXA1L, PACRGL, PAK4, PANO1, PAOX, PAQR6, PARS2, PCBD1, PCED1B, PCGF6, PDK2, PDLIM1, PDXP, PDZD11, PEPD, PEX19, PEX3, PEX39, PFKM, PGAM1, PGK1, PGM1, PHB2, PHF23, PHYKPL, PI4KA, PIGO, PIGP, PIK3R5, PIN1, PJVK, PKD1, PKM, PLB1, PLD2, PLEC, PLEKHG6, PLP2, PMP22, PNOC, POC1B, POGLUT2, POLR1D, POLR2J, PON2, PPARG, PPDPF, PPFIA4, PPIB, PPP1R16B, PPP1R9B, PPP2CB, PPP2R2D, PRAF2, PRDX3, PREB, PRG2, PRICKLE4, PRMT2IP, PRMT5, PRR5L, PRRT4, PSENEN, PSMF1, PTPN22, PTPN23, PTRHD1, R3HCC1L, RAB3A, RAB40C, RAB5C, RAC2, RAE1, RAI1, RALGPS1, RASA4B, RAVER1, RCE1, REC8, REEP6, RELT, REPIN1, RFXAP, RHBDF2, RHOC, RHOG, RIC8A, RIGI, RIN3, RIPK1, RMC1, RNASE2, RNASE3, RNASE6, RNF123, RNF144A, RNF151, RNF208, RNF215, RNF26, RNF4, RPL10, RPL10A, RPL12, RPL13, RPL15, RPL18, RPL18A, RPL19, RPL23A, RPL27, RPL27A, RPL28, RPL29, RPL3, RPL30, RPL31, RPL32, RPL35, RPL35A, RPL36, RPL37, RPL37A, RPL38, RPL39, RPL41, RPLP0, RPLP1, RPLP2, RPS11, RPS12, RPS13, RPS14, RPS15, RPS15A, RPS16, RPS19, RPS2, RPS20, RPS21, RPS23, RPS25, RPS27, RPS28, RPS29, RPS3, RPS5, RPS7, RPUSD1, RRAGA, RRAS, RRH, RTCB, RTL8A, RTL8B, RTL8C, RTN4RL2, RUBCNL, RXFP1, S100A8, S100A9, SACK1D, SAMM50, SAP130, SCARA5, SCRG1, SDE2, SDR39U1, SEC61B, SELENOF, SELENOK, SEMA6C, SENP3, SERF2, SERPINB10, SERPINB8, SETD1A, SETMAR, SF3B4, SGK3, SH3BGRL3, SHC1, SHF, SHH, SHISAL2A, SHKBP1, SHPK, SIDT2, SIRAL1, SIRT2, SLAMF8, SLAMF9, SLC12A3, SLC12A7, SLC18A2, SLC25A1, SLC25A12, SLC25A24, SLC25A35, SLC25A43, SLC25A5, SLC2A1, SLC35B1, SLC35B3, SLC38A10, SLC41A3, SLC46A3, SLC7A5, SLC7A7, SLFN12L, SMARCD3, SMCO4, SMIM24, SMIM3, SNAI3, SORBS3, SPACDR, SPCS1, SPIN2B, SPRED2, SRM, SRP54, SSH3, ST6GALNAC4, ST8SIA5, STBD1, SUCLA2, SUMO2, SUSD3, SYVN1, TAF10, TBC1D9B, TCFL5, TDRD7, TEAD3, TENT5B, TENT5C, TERT, THAP11, THTPA, TICRR, TIMM23, TIRAP, TK1, TLR2, TLR9, TM9SF4, TMEM126B, TMEM143, TMEM185A, TMEM221, TMEM258, TMEM45A, TMEM53, TMEM64, TMEM71, TMEM92, TMUB2, TNFRSF21, TNNI2, TOM1L2, TOR4A, TP53I3, TPI1, TPSAB1, TPSB2, TRAIP, TRAPPC1, TRAPPC2B, TREM2, TRIM21, TRIM32, TRIM54, TRPM4, TSKU, TTC9C, TUBE1, TUFT1, TUSC1, TYROBP, UBA52, UBE2L6, UBL7, UFSP1, UNC119, UQCRHL, USP21, USP35, UXT, VDAC2, VIM, VSNL1, WEE1, XPNPEP1, YBX1, YBX2, ZBTB45, ZBTB5, ZCCHC14, ZDHHC8, ZFP36, ZFPL1, ZMIZ1, ZMIZ2, ZNF134, ZNF175, ZNF2, ZNF213, ZNF217, ZNF222, ZNF225, ZNF274, ZNF304, ZNF319, ZNF391, ZNF468, ZNF485, ZNF497, ZNF574, ZNF581, ZNF585A, ZNF706, ZNF746, ZNF77, ZNF775, ZNF792, ZNF823, ZNF845, ZNF875, ZWINT, ZYX, ZZEF1

Column: 41375_2021_1393_MOESM2_ESM.xlsx-Polysomal_RNAseq_2weeks-prot_Coding_list_1
Caption: Supplementary data
Genes (844): A4GALT, AASDH, ABCA5, ABCA7, ABHD2, ABL2, ABRAXAS1, ACE, ACSM1, ACTL10, ACTR10, ACVR2B, ADAM9, ADAMTS17, ADAP2, ADHFE1, ADRA2C, ADTRP, AFDN, AGPAT4, AHNAK2, AIMP1, AK9, AKAP9, ALDH6A1, ALDH8A1, ALG11, ALKBH8, ALOX12B, AMDHD2, AMH, AMIGO1, ANG, ANGPTL4, ANKAR, ANKRA2, ANKRD12, ANKRD17, ANKRD18B, ANKRD26, ANKRD28, ANKRD36, ANKRD36B, ANKRD36C, ANKZF1, ANXA6, AOC2, AOPEP, AP1S3, APLF, APPL2, ARGLU1, ARHGAP22, ARID4A, ARID4B, ARL5A, ARMC9, ARMCX3, ASIC3, ASPH, ATM, ATP2A1, ATRX, AXDND1, B3GNT2, BAZ1A, BAZ1B, BAZ2A, BAZ2B, BBOF1, BCAR1, BCAS3, BCL9, BDH2, BEND7, BMI1, BOD1L1, BRD10, BRWD3, BTN2A1, BTN2A2, C1QL3, C21orf58, C2CD2, C2orf69, C5orf63, C9orf152, CACUL1, CAGE1, CAMK2B, CAPN12, CAPS, CARMIL1, CATSPERD, CATSPERG, CBY3, CC2D2A, CCAR1, CCDC112, CCDC122, CCDC138, CCDC150, CCDC170, CCDC191, CCDC25, CCDC34, CCDC43, CCDC59, CCDC85B, CCDC88A, CCDC88B, CCDC91, CCDC93, CCHCR1, CCR10, CDC40, CDCA7L, CDHR4, CDK11B, CDK15, CDK6, CEBPZ, CELF1, CELF6, CELSR1, CELSR3, CEMIP, CENPF, CENPS, CEP104, CEP164, CEP290, CEP70, CEP83, CEP85L, CES2, CETN3, CFAP184, CFAP36, CFAP44, CFAP58, CFAP65, CFDP1, CHADL, CHD5, CHD7, CHMP3, CHORDC1, CHRNA6, CIB3, CIP2A, CKB, CLCN3, CLDN5, CLEC18A, CLGN, CLIP1, CLMN, CLSPN, CLU, CNBD2, CNGA1, COG1, COL14A1, COL2A1, COL4A3, COL5A1, COX16, CPLANE1, CPNE5, CRAMP1, CRK, CRPPA, CSNK2A3, CSPP1, CUL5, CWC27, CWF19L2, CYB5R5, CYP1B1, DAPK2, DBNDD2, DCAF7, DCBLD2, DDX10, DDX21, DDX27, DDX52, DDX55, DDX60L, DEK, DENND5B, DEPP1, DFFA, DHX29, DHX36, DIAPH2, DIO2, DKC1, DLG2, DLK2, DNAAF19, DNAH14, DNAJC1, DNAJC2, DNAJC3, DNMBP, DNMT1, DNTTIP2, DOP1A, DPF1, DPYS, DSE, DUS4L, DYNC1I2, DYNC2H1, DYNC2I1, DYRK2, DZIP1L, EAF1, EBAG9, EEA1, EFCAB12, EFCAB9, EFR3A, EIF2B4, EIF3C, EIF5B, ELF3, ELN, EMC2, EML6, EMX1, ENDOU, ENDOV, ENPP3, EPHX2, ERBB4, ERCC4, ERICH1, ERICH4, ERVFRD-1, ESF1, ESPNL, ETAA1, EVI2A, EVI5, EXOG, EXOSC7, F11R, FAHD1, FAM133B, FAM161A, FAM174B, FAM194C, FAM222B, FAM50B, FAM90A1, FANCB, FANK1, FBN2, FBN3, FBXL20, FBXW7, FGD6, FGF17, FGF8, FITM2, FKBP2, FKBP9, FKRP, FLG, FLRT1, FMNL2, FOXC1, FOXO3, FOXO3B, FOXO4, FRA10AC1, FRMD4B, FSAF1, FSIP1, FSTL3, FYB1, FYRD1, FZD8, GAB3, GABPB2, GADD45A, GADD45G, GALR3, GAREM1, GAS2, GCAT, GDAP1, GDPD4, GFOD1, GGT1, GIN1, GK, GKAP1, GLB1L, GMNN, GOLGA4, GOLGA8A, GOLGA8M, GOPC, GP1BA, GPATCH11, GPATCH2, GPATCH2L, GPATCH4, GPATCH8, GPC2, GPRASP1, GPRC5D, GRIK1, GRK4, GSDME, GTPBP4, GUCA1B, GUCY2D, GVQW3, GXYLT1, HAS1, HAUS6, HBP1, HBQ1, HCAR2, HEATR4, HHIPL2, HIF1A, HIP1R, HIPK2, HKDC1, HLF, HMGN5, HMGXB4, HOMER3, HOXA13, HOXA2, HP, HPS3, HRH1, HSP90AA1, HSP90B1, HSPG2, HTR1F, ICE1, IDNK, IDUA, IFNLR1, IFT27, IFT88, IGHMBP2, IGSF9B, IL2RA, ILDR2, IMPACT, INTS13, ISG15, ITGAX, ITGB1, ITSN2, IWS1, JMJD1C, JPH2, KATNAL2, KCNC4, KCND1, KCNJ14, KCNMB3, KCTD3, KDM5A, KDM7A, KIF16B, KIF5B, KIF6, KIFAP3, KIN, KLF6, KLHL18, KLHL31, KLHL35, KLK14, KNL1, KNOP1, KPNA5, KRCC1, KTN1, L3MBTL1, LAIR1, LARGE1, LARP7, LCA5, LDLRAD3, LEO1, LHCGR, LIF, LINGO1, LINGO3, LMF1, LOC102724023, LONRF3, LPIN3, LPO, LRRC19, LRRC45, LRRC70, LRRCC1, LRRN4, LRWD1, LTV1, LUC7L3, LUZP1, LY6K, LYAR, LYPD4, LYPLAL1, LYST, LZTS1, M6PR, MAB21L3, MACC1, MACF1, MACROD2, MAML3, MAMSTR, MAP3K20, MATCAP1, MDGA1, ME3, MEAK7, MED1, METTL16, METTL25, MFSD6, MFSD6L, MIA2, MICAL3, MIEF1, MLH3, MMP21, MMP24, MNS1, MPHOSPH10, MPP2, MPPED1, MRPL1, MRPS5, MSRB3, MTF1, MTHFS, MYCBP2, MYH15, MYH3, MYH7B, MYO10, NAA15, NAA16, NAP1L1, NAV3, NBPF10, NBPF11, NBPF26, NCAN, NCOR1, NCR3LG1, NDUFAF5, NDUFB7, NEDD4, NEK10, NEO1, NET1, NFIX, NFKBIB, NHSL1, NIP7, NIPAL3, NKAP, NMT1, NOX5, NOXRED1, NPM2, NPR1, NR1I2, NR2E3, NR6A1, NRG1, NRG2, NRIP3, NRXN2, NSRP1, NSUN4, NTHL1, NTNG1, NUTM2G, NVL, OBSCN, OFD1, OR10A4, OSCP1, OTUD4, PACSIN3, PAK1IP1, PAK3, PAQR5, PARP1, PBDC1, PCYT1A, PDE7B, PDF, PDP2, PDZRN3, PEBP1, PEX10, PGGHG, PGPEP1, PHACTR2, PHF14, PHF20L1, PHF3, PHIP, PHKA1, PIK3CA, PKD1L2, PKHD1L1, PLCE1, PLEKHA4, PLPPR3, PLXNC1, PM20D2, PNISR, PNMA3, PNPLA6, PODNL1, POFUT4, POLG, POLG2, PPAN, PPARA, PPIG, PPIL4, PPP1R12A, PPP1R12B, PPP1R2B, PPP4R2, PRDM12, PRKX, PRMT2, PROCA1, PROM1, PRPF40A, PRRT3, PRX, PRXL2A, PSD3, PSMA7, PTCRA, PTGIS, PTH1R, PTPN14, PTPRD, PTPRF, PUS7L, PVR, PXK, RAB11FIP2, RAB13, RAB6B, RABL6, RAD50, RAD51AP1, RAD54L2, RAET1E, RALA, RALB, RALBP1, RALGAPA1, RALYL, RAPGEF3, RAPH1, RASSF4, RB1CC1, RBBP8, RBFOX2, RBL2, RBM25, RBM39, RCOR2, RDX, RECQL, RELL2, REV3L, RGL3, RGS16, RHOBTB1, RIMS2, RIN1, RIOK1, RIPOR2, RNASEH1, RNF125, RNF216, RNMT, ROCK1, RP1L1, RPAP3, RPL7L1, RPS27L, RRP1B, RRP8, RSF1, RSRC1, RTF1, RUFY3, S100A4, S1PR5, SACK1G, SARNP, SART3, SBNO1, SCAPER, SCNM1, SCUBE3, SDF2L1, SEC62, SENP6, SEPTIN11, SERPINE3, SETSIP, SH2D4A, SH3TC2, SHOC2, SHOX2, SIGLEC9, SIK3, SIL1, SIRPD, SKOR1, SLC16A6, SLC22A1, SLC25A36, SLC36A2, SLC43A1, SLC49A3, SLC4A1AP, SLC4A8, SLC7A2, SLC7A8, SLC9B2, SLC9C2, SLK, SLTM, SLU7, SMARCA4, SMARCC1, SMC1B, SMC2, SMC3, SMC4, SMIM10, SMKR1, SNAPC1, SNAPC3, SNRNP48, SNW1, SNX12, SNX29, SOX4, SOX5, SOX7, SP100, SPAG4, SPDEF, SPDYE5, SPEG, SPIRE1, SPIRE2, SPN, SPTB, SSB, ST8SIA6, STAP2, STK33, STK38, STKLD1, STOX1, SUDS3, SUGCT, SUGT1, SUN1, SUPT20H, SURF6, SV2A, SYMPK, SYNE1, SYNE3, SYNPO2, SYT3, SYTL3, TAF13, TAF1D, TAF4B, TASL, TBC1D14, TBX19, TBXA2R, TCF23, TDRD12, TENM2, TERF2IP, TFB1M, TFCP2L1, TFDP2, THBS1, THOC2, TIAM1, TIAM2, TIGAR, TMA16, TMCO4, TMCO6, TMEM106A, TMEM191C, TMEM267, TMEM45B, TMPRSS4, TMT1A, TNC, TNFSF13, TOGARAM1, TOP1, TOX4, TPH1, TRAPPC10, TRERF1, TREX2, TRHDE, TRIM24, TRIM38, TRIM44, TRIT1, TRMT11, TRMT13, TRPM6, TRPV1, TSGA10, TSPAN10, TSR1, TTBK2, TTC14, TTC3, TTLL3, TUBGCP4, TULP2, TUT4, TYMP, TYW5, U2SURP, UACA, UBE2G2, UBE2Q2, UBN1, UBN2, UBXN4, UBXN7, UCN, UCP3, UFSP2, UGGT1, UPF2, UPF3A, UPF3B, USF3, USO1, USP1, USP16, USP18, USP36, USP49, USP50, USP8, UTP20, UTP3, VWCE, WASHC4, WBP4, WDR43, WDR75, WDR83, WNT2B, WNT7B, WRN, WTIP, XPA, XPNPEP3, XRRA1, YAF2, YES1, YIPF6, YLPM1, ZBED6, ZBTB16, ZBTB20, ZBTB4, ZBTB44, ZBTB49, ZC3H15, ZC3H6, ZCCHC2, ZCRB1, ZCWPW1, ZIC2, ZMAT1, ZNF205, ZNF22, ZNF23, ZNF254, ZNF285, ZNF286A, ZNF383, ZNF385D, ZNF397, ZNF428, ZNF512B, ZNF530, ZNF534, ZNF536, ZNF550, ZNF566, ZNF572, ZNF593, ZNF600, ZNF609, ZNF611, ZNF621, ZNF623, ZNF638, ZNF768, ZNF852, ZNF91, ZNFX1, ZYG11B

Column: 41375_2021_1393_MOESM2_ESM.xlsx-total_RNAseq_2_weeks-Unnamed_10
Caption: Supplementary data
Genes (74): ADGRA3, AIG1, ANXA6, ARHGAP10, ARL4C, B3GNT7, BEND6, BEX1, BIVM, CARD9, CD59, CD84, CHI3L1, CKB, CLDN5, CLU, COL8A2, CYBB, DST, DTX4, EBF3, EEF1A2, EIF3L, EIF4B, EPX, ERBB4, FAM174B, FBXO33, GALNT14, GGT1, IGLL1, INPP5J, IRX3, KIAA0040, LSP1, LYZ, METTL9, MPO, MPZL1, MS4A3, MS4A4A, MS4A6A, NCAM1, NEFH, NPR3, OSBP2, PAK3, PAQR5, PLXND1, PRG2, PTGIS, RAB6B, RET, RPLP0, S100A8, S100A9, S1PR5, SASH1, SERPINB10, SERPINB8, SH2D4A, SORL1, SPHK1, SYNJ2BP, SYNPO2, TENT5C, TPSB2, UNC13D, WNT7B, YBX1, ZNF117, ZNF585A, ZNF69, ZNF91

Column: 41375_2021_1393_MOESM2_ESM.xlsx-total_RNAseq_1_week-protein_coding_genes
Caption: Supplementary data
Genes (72): ABCA7, ADA2, AHCY, ALDH5A1, AMMECR1, ASH2L, ATP5F1A, BRIP1, CA2, CAMKK1, CCDC50, CD244, CDHR1, CELSR1, CIITA, CS, CSNK2A1, DLX2, EEF1B2, EEF2, EIF3D, EIF3L, EIF4B, EPAS1, FAM20B, FAM20C, FBXO33, GANAB, GNB1, GPNMB, GPR35, HK3, HMGN5, HNRNPA1, HNRNPUL1, IMPDH2, ITGAX, JCAD, LGALS3, LILRA1, LILRB1, MPO, MRPS27, MTMR2, ODC1, PABPC4, PCGF5, PHB2, PITPNC1, POLR1E, POU3F2, PTDSS1, QSOX1, RAB37, RAB4A, RBMX, RFC5, RPL4, RPL6, SERPINB9, SGK1, SPATC1, SQSTM1, TBC1D8, TNFRSF19, TP53INP2, VANGL1, VPS51, VSIR, WASF2, XYLT1, YBX1

Column: 41375_2021_1393_MOESM2_ESM.xlsx-Proteome_2_weeks-Gene_names
Caption: Supplementary data
Genes (320): AAAS, AASDHPPT, AATF, ABCE1, ACADM, ACO2, ACTN4, ACTR10, ACTR1A, ADSL, AGK, ALDH1A3, ALDH1L1, ALDH1L2, ANKRD44, ARHGAP4, ARHGDIA, ARPC1A, ASNS, ASS1, ATP5F1C, ATP6V1C1, ATXN2L, BAZ1B, BCAT1, BCL11A, BMS1, BRIX1, C1orf35, CAB39, CADM1, CALU, CARM1, CBS, CCAR1, CCDC22, CCDC93, CD2AP, CD81, CDK2, CDKN2AIP, CDYL, CERT1, CHAF1B, CHAMP1, CHD4, CHMP1B, CHORDC1, CIAO2B, CLTA, CNDP2, CNOT12, CNOT2, COPS6, CORO1A, CORO1C, CRYZ, CSTF1, CTCF, CTDSPL2, CTH, CYB5R3, DBN1, DDI2, DDX1, DDX18, DDX41, DDX54, DHRS7, DHX9, DIAPH2, DPH5, DPP3, EARS2, ECSIT, EDC3, EEF2K, EIF3F, EIF4B, EIF6, ENOPH1, EPRS1, ETFDH, FBL, FIBP, FKBP3, FLNC, GANAB, GART, GATAD2A, GATAD2B, GBE1, GLUL, GMPPB, GNA15, GOPC, GOT1, GPN1, GRB2, GTF2F1, H1-10, H2AC21, HAX1, HBS1L, HCFC1, HELZ, HINT2, HIP1, HLTF, HMBS, HMGA1, HMX3, HNRNPA3, HNRNPUL1, HPF1, HUWE1, IARS1, IDH3B, IMPDH2, INSR, INTS3, INTS4, INTS5, IPO4, IPO7, IQGAP2, ITGB1, KIF22, KPNA4, LARP1, LEMD2, LENG9, LNPEP, LONP1, LRBA, LRCH4, LRRC59, MAD1L1, MATR3, MCMBP, MCTS1, MDN1, MECR, METTL13, MGST3, MPP1, MT-CO1, MTCH2, MTPAP, MTREX, MYO1B, MYO6, MYO9B, NAMPT, NAP1L4, NAPA, NAXD, NCAPH2, NCLN, NCOR1, NDUFA12, NELFE, NFKBIB, NHLRC2, NIBAN1, NME1, NOB1, NOL6, NSUN5, NT5DC1, NUP153, NUP155, NUP210, NUP50, OXSR1, PA2G4, PCK2, PDLIM5, PDS5A, PEPD, PFAS, PGM1, PGPEP1, PHB1, PHGDH, PLEK, POGLUT3, POLD1, POLD2, POLDIP3, POLR1A, POLR2G, POR, PPP2R1B, PPP5C, PPP6R3, PREP, PRRC2A, PSAT1, PSMD3, PSMD7, PSPH, PTER, PTPN1, PTPN11, PUS1, PUS7, PYCR1, PYCR2, QPRT, RACGAP1, RANBP1, RAVER1, RBM26, RCN2, RER1, RFC3, RFC5, RIOX2, RNGTT, RO60, RPAP1, RPF2, RPL10, RPL11, RPL3, RPL8, RPLP2, RPP40, RPS15, RPS15A, RPS4Y1, RPS6KA3, RRP7A, RUNX1, SAMSN1, SART1, SART3, SCAF8, SCRIB, SDHA, SEC16A, SEPHS1, SEPTIN9, SERPINH1, SETD7, SF3A2, SF3A3, SKIC3, SLC16A1, SLC25A4, SLC3A2, SLC7A1, SLC7A5, SMAP1, SMCHD1, SMPD4, SNRPD3, SNTB1, SNX27, SRP68, STRBP, SYPL1, SYTL1, TBCD, TCEA1, TERF2, TFDP1, THAP11, THOC1, THOC2, THRAP3, THYN1, TMED10, TMEM33, TMPO, TNPO2, TNPO3, TOP1, TOR3A, TPX2, TRIM25, TRIM28, TRIM65, TRIM72, TRUB1, TSN, TTLL12, TXNRD1, UBA5, UBE2O, UBE3A, UHRF1, UNC119B, UPF1, UPF2, USP7, USP9X, UTP18, UTRN, VAPB, VAT1L, VEZF1, WARS1, WDHD1, WDR26, WDR55, WDR75, WDR77, WDR82, WDR89, YBX1, YY1, ZCCHC8, ZMIZ1, ZNF121, ZNF207, ZNF22, ZNF460, ZNF512

Column: 41375_2021_1393_MOESM2_ESM.xlsx-Proteome_2_weeks-Gene_names_1
Caption: Supplementary data
Genes (374): ABCB10, ACAA1, ACAT1, ACAT2, ACBD3, ACOT13, ADA2, AGTRAP, AHCTF1, AHNAK, AHSA1, AIF1, AK2, AKR1A1, AKR7A2, ALDH18A1, ALDH9A1, ANKRD17, ANXA1, ANXA4, ANXA5, ANXA6, AP3B1, APOBR, ARFGEF1, ARL6IP5, ARMC6, ARPC5, ATP1B3, ATP5F1A, ATP5PO, ATP6V1B2, ATXN10, AZU1, BCAP31, BCCIP, BZW2, CA2, CACYBP, CAND1, CAPG, CAPRIN1, CAPZA1, CAPZB, CAST, CAT, CBR1, CCT2, CCT5, CCT8, CD70, CDC27, CDC37, CES1, CFD, CFL1, CHI3L1, CHRAC1, CHUK, CLIC1, CLPB, CLUH, COLGALT1, COMMD2, COPZ1, COX5B, COX7A2L, CPM, CSDE1, CSE1L, CSTA, CTSC, CTSG, CTSZ, CYP51A1, DAP3, DARS1, DDX27, DDX50, DEF6, DHCR7, DHRS9, DHX37, DPM1, DPY30, DPYSL2, DRG1, DYNC1H1, DYNC1I2, DYNLRB1, DYSF, ECH1, ECHDC1, ECHS1, ECM1, EEA1, EFHD2, EIF1AX, EIF2A, EIF2S1, EIF2S2, EIF3H, EIF4A1, EIF4G1, EIF4H, ELANE, ELOB, EMD, ENO1, EPB41L3, ERLIN1, ERP29, ERP44, ETFB, EVI2B, FADS2, FANCI, FAR1, FASN, FCGR2B, FDFT1, FLNA, FLNB, FTSJ3, GAA, GAPDH, GCA, GCLM, GCN1, GDI2, GEMIN2, GFPT1, GFUS, GLA, GLO1, GLOD4, GLRX, GLRX3, GMFG, GMIP, GNL2, GOLPH3, GRPEL1, GSS, GSTP1, H1-2, H3C1, HADHB, HEXB, HK1, HLA-A, HLA-B, HM13, HMGCS1, HNRNPA3, HOMER3, HSBP1, HSP90B1, HSPA1A, HSPA4, HSPA4L, HSPA5, HSPD1, HSPE1, HSPH1, HTT, IDH1, IKBIP, INPP5D, IPO5, IQGAP1, ISCU, ISY1, JMJD6, KLC1, KPNA2, LDHB, LGALS1, LGALS3, LLPH, LMNA, LRPPRC, LTA4H, LYZ, MCM3, MDH2, MED19, MGAT2, MICAL1, MMAB, MMUT, MNDA, MPI, MPO, MRPL19, MRPL41, MRRF, MT-CO2, MTHFD1, MTHFD1L, MTHFD2, MTRR, MVD, MVP, MYDGF, MYH9, MYL6, MYO18A, MYO1C, MYO1F, MYO1G, NAP1L1, NARS1, NCAPD2, NCS1, NDUFA5, NDUFB1, NDUFB4, NDUFS7, NDUFV2, NHERF1, NMI, NPM1, NSF, NSRP1, NT5C2, NTPCR, NUBP1, NUDC, NUDT5, NUP42, NUP93, OAT, P4HB, PARK7, PARVG, PAXX, PCBD1, PCNA, PDCD6IP, PDIA4, PDIA6, PECAM1, PFDN1, PFDN4, PFDN5, PFN1, PGLS, PGM2, PHIP, PITPNB, PKM, PLCG2, PLD4, PLEC, PLEKHO2, PLIN3, PNO1, POLE3, POLR2A, POP1, PPA1, PPA2, PPFIBP1, PPIB, PPME1, PPP1R7, PREB, PRKAR1A, PRKCSH, PRPF38A, PRTN3, PSAP, PSMC3, PSMD11, PTEN, PTRHD1, PUF60, PXK, PYCARD, PYGL, RAB18, RAB27A, RAC2, RAD23B, RALB, RANBP6, RARS1, RDX, REEP5, REXO2, RHEB, RHOG, RIDA, RNASE2, RNASEH2A, RNF40, RNH1, ROCK1, RPL30, RPL7A, RPS27L, RPS6, RSL1D1, S100A11, S100A4, S100A6, S100A8, S100A9, SATB1, SEC22B, SEC31A, SERF2, SERPINB1, SETD3, SHOC2, SLC1A5, SLC25A1, SLC25A13, SLC35B2, SLC4A1AP, SLX9, SMDT1, SMS, SNRPF, SNX2, SORD, SQOR, SQSTM1, SREK1, SRP14, SRPRB, SRRM1, SRSF1, SRSF2, SRSF9, STING1, STXBP2, SUCLA2, SUGP2, SUN2, TAGLN2, TALDO1, TCP1, TFB2M, TFRC, THOP1, TIMM13, TM9SF4, TMX2, TOP2A, TOR1AIP1, TUBA4A, TUBB, TUBB6, TXNDC9, TYMP, UBA2, UBQLN2, UCHL3, UGP2, UNC45A, UQCRB, USP15, USP8, UTP11, VAMP7, VIM, WASHC3, XPO4, YBX3, ZNF346, ZNF574, ZNF638
